Paper: PMC5896734
Gene lists read by software from the paper's tables and supplementary files (Rummagene). Names were converted to human gene symbols, whatever the organism studied; row order is not kept.

Column: emss-75959.nxml--Gene
Caption: undergoing total joint replacement surgery using molecular phenotyping through quantitative proteomics and RNA sequencing (**Table 3**)  Genes in the osteoarthritis-associated signals with significantly different gene expression and/or protein abundance in intact compared to degraded articular cartilage.logFC: log2-fold change based on normalised values (increase means higher value in degraded cartilage); FDR: Bonferroni-Hochberg false discovery rate; - denotes that proteomics data were not availablePCYOX1FAM136ABACH1MAP3K7CLBOP1PLAAZNF382
Genes (7): PCYOX1, ZNF382, TIMCC, MAP3K7CL, PLAA, BOP1, BACH1
